Paper: PMC12641731
Source: Rummagene, which extracts columns of genes from supplementary tables. Genes are given as human symbols even where the study used another organism, and not in the table's order.

Column: proteomes-13-00061.nxml-Table_1-Unnamed_0
Genes (6): MDC1, NSD2, RFC1, RFC4, RIF1, TOP2A
